Gene lists read by software from the paper's tables and supplementary files (Rummagene). Names were converted to human gene symbols, whatever the organism studied; row order is not kept.

Genes (9): CDKN2A, CTNNB1, APC, AKT1, CSF1R, BRAF, ALK, CDH1, ATM
Column: bjro.20180025.nxml--ABL1
Caption: the mutational status of 50 oncogenes and tumor-suppressor genes, for massively parallel panel sequencing (**Table 1**)  The Ion AmpliSeq Cancer Hotspot Panel v2 targets the 50 genes described in the tableRB1RETSMAD4SMARCB1SMOSRCSTK11TP53VHL

Genes (9): FLT3, ERBB4, FGFR2, FGFR3, FBXW7, ERBB2, EZH2, FGFR1, GNA11
Column: bjro.20180025.nxml--EGFR

Genes (9): GNAQ, JAK3, JAK2, IDH2, KDR, HNF1A, IDH1, HRAS, KIT
Column: bjro.20180025.nxml--GNAS

Genes (9): NRAS, PDGFRA, MET, MPL, MLH1, NPM1, PIK3CA, NOTCH1, PTEN
Column: bjro.20180025.nxml--KRAS

Genes (9): SMARCB1, RB1, TP53, SRC, SMAD4, SMO, STK11, VHL, RET
Column: bjro.20180025.nxml--PTPN11

Paper: PMC7592476
